Gene lists read by software from the paper's tables and supplementary files (Rummagene). Names were converted to human gene symbols, whatever the organism studied; row order is not kept.

Genes (19): CHRM1 CHRNA4 CNR1 DRD1 DRD2 GABRA1 GRM5 HRH3 HTR1A HTR1B HTR2A HTR4 HTR6 KIF17 OPRM1 SLC6A2 SLC6A3 SLC6A4 VAT1L
Column: 42003_2024_Article_7404.nxml-Table_2-Protein; 42003_2024_7404_MOESM4_ESM.xls-S1_45_PET_maps-Unnamed_6

Genes (1487): AADAT AANAT ABCA1 ABCA13 ABCA7 ABCB1 ABI1 ACAN ACE ACE2 ACHE ACSL6 ACTB ACTG1 ACTR2 ADA ADAM10 ADAM22 ADAMTSL3 ADAR ADARB1 ADARB2 ADCY2 ADCY5 ADCY8 ADCYAP1 ADCYAP1R1 ADGRB3 ADGRL3 ADH1B ADIPOQ ADK ADNP ADNP2 ADORA1 ADORA2A ADORA2B ADORA3 ADRA1A ADRA1B ADRA1D ADRA2A ADRA2C ADRB1 ADRB2 AFF1 AFF2 AGAP1 AGER AGO2 AGRP AHI1 AIF1 AKAP5 AKAP9 AKT1 AKT3 ALB ALDH1L1 ALDH2 ALDH7A1 AMPH AMY1A AMY1B AMY1C ANK1 ANK2 ANK3 ANKK1 ANKS1B APBA1 APBA2 APH1A APH1B APLP1 APLP2 APOA1 APOB APOD APOE APOL2 APOL4 APP AQP4 AR ARC ARHGAP11B ARHGAP32 ARHGEF1 ARHGEF11 ARHGEF28 ARHGEF6 ARHGEF7 ARHGEF9 ARID1B ARRB1 ARRB2 ARVCF AS3MT ASCL1 ASMT ASPHD1 ASPM ASTN1 ASTN2 ATG4C ATP12A ATP1A3 ATP2A2 ATP2B2 ATP2B4 ATP2C2 ATP4A ATXN1 ATXN2 AUTS2 AVP AVPR1A AVPR1B AXIN1 B2M BACE1 BAIAP2 BANF1 BBS4 BCAN BCHE BCL11A BCL11B BCL2 BCL2A1 BCL2L1 BCL9 BDNF BIN1 BLOC1S1 BLOC1S2 BLOC1S3 BLOC1S5 BLOC1S6 BMAL1 BORCS7 BRCA1 BRD1 BRINP2 BSN BTBD9 BTN3A2 C1QA C1QB C1QL2 C1QL3 C3 C4A C4B C9orf72 CA1 CA4 CACNA1A CACNA1B CACNA1C CACNA1D CACNA1E CACNA1F CACNA1G CACNA1H CACNA1I CACNA1S CACNA2D1 CACNA2D3 CACNA2D4 CACNB1 CACNB2 CACNB3 CACNB4 CACNG2 CACNG3 CACNG4 CACNG5 CADM1 CADM2 CADPS2 CALB1 CALB2 CALCA CALM1 CALM3 CALN1 CAMK2A CAMK2B CAMK2G CAMK4 CAMKK2 CANX CARTPT CASK CASP1 CASP3 CAV1 CAV2 CAV3 CBLN1 CBLN2 CBLN4 CCDC68 CCDC88A CCK CCKAR CCKBR CCL11 CCL2 CCL3 CCL4 CCL5 CCND1 CCR5 CD200 CD4 CD68 CD8A CDC42 CDH10 CDH13 CDH17 CDH2 CDH8 CDH9 CDK5 CDK5RAP2 CDKL5 CEBPD CELF4 CFH CFL1 CHAT CHD7 CHD8 CHGB CHI3L1 CHL1 CHRFAM7A CHRM1 CHRM2 CHRM3 CHRM4 CHRM5 CHRNA2 CHRNA3 CHRNA4 CHRNA5 CHRNA6 CHRNA7 CHRNB2 CHRNB3 CHRNB4 CLCN3 CLDN11 CLDN5 CLEC10A CLINT1 CLOCK CLSTN3 CLTCL1 CLU CMYA5 CNIH2 CNIH3 CNKSR2 CNNM2 CNP CNR1 CNR2 CNTF CNTN2 CNTN4 CNTN5 CNTN6 CNTNAP1 CNTNAP2 CNTNAP3B CNTNAP4 CNTNAP5 COMT COMTD1 CP CPLX1 CPLX2 CPZ CREB1 CREBBP CREM CRH CRHBP CRHR1 CRHR2 CRMP1 CRP CRY1 CRY2 CRYM CSF1R CSF2 CSF3 CSMD1 CSMD2 CSNK1E CSPG5 CTBP1 CTCF CTNNA2 CTNNA3 CTNNB1 CTNND2 CTRL CTSV CTTN CTXN3 CUL3 CUX1 CUX2 CX3CL1 CX3CR1 CXCL1 CXCL10 CXCL12 CXCL8 CXCR4 CYBB CYCS CYFIP1 CYFIP2 CYP19A1 CYP1A2 CYP2A6 CYP2B6 CYP2C19 CYP2C9 CYP2D6 CYP3A4 CYP3A5 DAGLA DAGLB DAO DAOA DARS1 DBH DBI DBN1 DBX1 DCDC2 DCX DDC DDO DEAF1 DGCR2 DGCR6L DGCR8 DGKH DHFR DICER1 DIO3 DISC1 DIXDC1 DLG1 DLG2 DLG3 DLG4 DLGAP1 DLGAP2 DLGAP3 DLK1 DLX1 DLX2 DLX5 DLX6 DMD DNAAF4 DNM1 DNMT1 DNMT3A DNMT3B DNMT3L DOC2A DOCK4 DPP10 DPP6 DPYD DPYSL2 DPYSL3 DRAXIN DRD1 DRD2 DRD3 DRD4 DRD5 DROSHA DSCAM DSCAML1 DTNB DTNBP1 DVL1 DYRK1A EEF2 EFNA5 EFNB2 EFNB3 EGF EGFR EGR1 EGR2 EGR3 EGR4 EHMT1 EHMT2 EIF4E ELAVL1 ELAVL2 ELAVL3 ELAVL4 ELFN1 ELOC EMX1 EMX2 EN1 EN2 ENO2 ENPP2 EOMES EP300 EPB41L1 EPHA1 EPHA4 EPHB1 EPHB2 EPO EPRS1 ERBB2 ERBB3 ERBB4 ERVW-1 ESR1 ESR2 ETNPPL EXOC4 EZH2 FAAH FABP3 FABP7 FADS1 FADS2 FAM107B FAN1 FBXO45 FEZ1 FEZF2 FGA FGF13 FGF14 FGF17 FGF2 FGF8 FGFR1 FGFR2 FKBP5 FLNA FMR1 FN1 FOLH1 FOS FOSB FOXG1 FOXO3 FOXP1 FOXP2 FTO FURIN FUS FXR1 FXR2 FXYD6 FYN FZD3 FZD9 GABARAP GABBR1 GABBR2 GABRA1 GABRA2 GABRA3 GABRA4 GABRA5 GABRA6 GABRB1 GABRB2 GABRB3 GABRD GABRG1 GABRG2 GABRG3 GABRQ GABRR1 GABRR2 GAD1 GAD2 GADD45B GAL GALC GAP43 GAPDH GATAD2A GBA1 GBX2 GCG GCLC GCLM GDA GDNF GFAP GFRA2 GHR GHRL GIT1 GJA1 GJA8 GLO1 GLRA1 GLRA2 GLRA3 GLRB GLT8D1 GLUL GNA15 GNAL GNAO1 GNAQ GNB1L GNB3 GNRH1 GPC1 GPC4 GPC6 GPHN GPM6A GPR12 GPR139 GPR3 GPR35 GPR50 GPR52 GPR55 GPR6 GPR85 GPR88 GPRIN2 GPRIN3 GPT GPX1 GRB2 GRIA1 GRIA2 GRIA3 GRIA4 GRID1 GRID2 GRIK1 GRIK2 GRIK3 GRIK4 GRIK5 GRIN1 GRIN2A GRIN2B GRIN2C GRIN2D GRIN3A GRIN3B GRINA GRIP1 GRIP2 GRK2 GRK3 GRM1 GRM2 GRM3 GRM4 GRM5 GRM6 GRM7 GRM8 GRN GSK3B GSN GSR GSTM1 GSX2 GTF2I GUSB GYPC H2AC18 H2AC20 H2BC21 H3-7 H4C1 H4C11 H4C12 H4C13 H4C14 H4C15 H4C16 H4C2 H4C3 H4C4 H4C5 H4C6 H4C8 H4C9 HAAO HAP1 HAPLN1 HAPLN2 HAPLN4 HARS1 HBS1L HCRT HCRTR1 HDAC1 HDAC2 HDAC4 HDAC5 HDAC9 HDC HES5 HIF1A HINT1 HIRIP3 HIVEP2 HLA-A HLA-B HLA-C HLA-DQA1 HLA-DQA2 HLA-DQB1 HLA-DRA HLA-DRB1 HLA-DRB5 HMOX1 HNF4A HNMT HNRNPC HOMER1 HOMER2 HOMER3 HOXB8 HP HPCA HPGDS HPRT1 HRH1 HRH2 HRH3 HRH4 HSD11B2 HSP90AA1 HSPA1A HSPA4 HSPA8 HTR1A HTR1B HTR1D HTR1E HTR1F HTR2A HTR2B HTR2C HTR3A HTR3B HTR3D HTR3E HTR4 HTR5A HTR6 HTR7 HTT ICAM1 IDO1 IDO2 IFITM3 IFNA1 IFNB1 IFNG IGDCC3 IGF1 IGF2 IGFBP2 IGSF9B IL10 IL13 IL17A IL18 IL1A IL1B IL1R1 IL1RAPL1 IL1RN IL2 IL3 IL4 IL5 IL6 IMMP2L IMPA2 INO80E INS INSIG2 IRX3 IRX6 ISL1 ITGAM ITIH1 ITIH3 ITIH4 ITK ITPR1 ITPR2 ITPR3 JUN KALRN KANSL1 KARS1 KATNAL2 KCNA1 KCNA2 KCNB1 KCNB2 KCNC1 KCNC2 KCND2 KCNG2 KCNH2 KCNH7 KCNIP3 KCNJ10 KCNJ3 KCNJ6 KCNJ9 KCNMA1 KCNN1 KCNN2 KCNN3 KCNQ1 KCNQ2 KCNQ3 KCNQ5 KCNS3 KCNV1 KCTD13 KDM1A KDM5C KIAA0319 KIDINS220 KIF17 KIF1A KITLG KLF13 KLF4 KMO KNG1 KPNA3 KYAT1 KYAT3 KYNU L1CAM LEP LEPR LGALS4 LGI1 LGR5 LHB LHX1 LHX2 LHX5 LHX6 LIMK1 LINGO1 LINGO2 LMAN2L LMX1A LMX1B LOX LPAR1 LRFN2 LRFN3 LRFN4 LRFN5 LRP8 LRPAP1 LRRC4B LRRC4C LRRC7 LRRK2 LRRTM1 LRRTM2 LRRTM3 LRRTM4 LSAMP LTA MACF1 MACROD2 MAD1L1 MAF MAG MAGEL2 MAGI2 MAOA MAOB MAP1B MAP2 MAP2K1 MAP6 MAPK1 MAPK14 MAPK3 MAPK8 MAPRE3 MAPT MARCKS MBD5 MBP MC4R MCCC1 MCF2 MCHR1 MCPH1 MDFIC MDGA1 MDGA2 MECP2 MEF2A MEF2C MEGF10 MEIS2 MFGE8 MGLL MINDY2 MLC1 MMP16 MMP9 MOBP MOG MPP2 MPP3 MRPL40 MRPL58 MSRA MT-CO1 MTHFR MTMR10 MTOR MTR MYC MYRF MYT1L NAA10 NAAA NALCN NANOG NAPEPLD NBEA NBPF12 NBPF26 NCAM1 NCAN NCS1 NDE1 NDEL1 NDN NDST3 NDUFS7 NDUFV2 NEFH NEFL NEFM NEGR1 NEK4 NES NEUROD1 NEUROD2 NEUROD6 NEUROG1 NEUROG2 NF1 NFASC NFE2L2 NFIA NFKB1 NFKBIA NGEF NGF NGFR NIPA1 NIPA2 NKAIN2 NKAPL NKX2-1 NKX2-2 NLGN1 NLGN2 NLGN3 NLGN4X NLRP3 NOS1 NOS1AP NOS3 NOTCH1 NOTCH4 NOVA1 NPAS1 NPAS2 NPAS3 NPAS4 NPS NPSR1 NPTN NPTX1 NPTX2 NPY NPY2R NR1D1 NR2E1 NR2F1 NR2F2 NR3C1 NR3C2 NR4A1 NR4A2 NR4A3 NRCAM NRG1 NRG2 NRG3 NRG4 NRGN NRN1 NRXN1 NRXN2 NRXN3 NSF NT5C2 NT5DC2 NTF3 NTF4 NTM NTN1 NTNG1 NTNG2 NTRK1 NTRK2 NTRK3 NTS NTSR1 NTSR2 NXN NXPH1 NXPH3 OCLN OGN OLIG1 OLIG2 OMG OMP OPCML OPHN1 OPN4 OPRD1 OPRK1 OPRL1 OPRM1 OSTF1 OTUD7A OTX2 OXSR1 OXT OXTR P2RX4 P2RX7 P2RY12 PAFAH1B1 PARK7 PAX6 PCDH10 PCDH11X PCDH12 PCDH15 PCDH17 PCDH19 PCDH7 PCDH8 PCDH9 PCDHA8 PCLO PCM1 PCNT PDE10A PDE1A PDE1B PDE1C PDE2A PDE4A PDE4B PDE4D PDE5A PDE7A PDE7B PDE9A PDLIM5 PDPN PDXDC1 PDYN PENK PER2 PER3 PGBD1 PGC PHAF1 PHGDH PHOX2B PI4KA PICALM PICK1 PIK3C2A PINK1 PIP4K2A PIR PITX3 PIWIL1 PIWIL4 PLA2G1B PLA2G4A PLA2G4C PLA2G6 PLCB1 PLCG1 PLEK PLG PLLP PLP1 PLXNA1 PLXNA2 PLXNA3 PLXNA4 PLXNB1 PLXNB2 PLXNB3 PLXNC1 PLXND1 PMCH PNOC POGZ POLI POM121L2 POMC PON1 POTEF POU3F1 POU3F2 POU3F3 POU5F1 PPARA PPARG PPARGC1A PPFIA1 PPFIA2 PPIA PPIG PPP1R1B PPP1R9B PPP3CA PPP3CC PPP4C PREP PRKAB2 PRKCA PRKCG PRKG1 PRKN PRL PRNP PRODH2 PRSS16 PSEN1 PSEN2 PTBP1 PTBP2 PTCHD1 PTEN PTGS2 PTH PTK2B PTN PTPN5 PTPRD PTPRF PTPRN2 PTPRS PTPRZ1 PVALB PYY QKI QPRT QRFPR RAB11A RAB3A RAB5A RAC1 RAI1 RANBP1 RAP2A RAPGEF2 RAPGEF3 RAPGEF4 RAPGEF6 RASD2 RBFOX1 RBFOX2 RBFOX3 RBM12 RBM8A RCOR1 REL RELN REN RERE REST RFX1 RGS10 RGS2 RGS4 RGS6 RGS7 RHO RHOA RHOG RIC3 RIC8B RIMS1 RIMS3 ROBO1 ROBO2 ROBO3 RORA RORB RPS6KA1 RPS6KA3 RPS6KB1 RSRC1 RTN4 RTN4R RTN4RL1 RYR2 RYR3 S100B SAG SATB2 SBNO1 SCGN SCN1A SCN2A SCN5A SCN8A SCN9A SDCCAG8 SDF4 SELENBP1 SEMA3A SEMA3B SEMA3C SEMA3D SEMA3E SEMA3F SEMA3G SEMA4A SEMA4B SEMA4C SEMA4D SEMA4F SEMA4G SEMA5A SEMA5B SEMA6A SEMA6B SEMA6C SEMA6D SEMA7A SERPINA3 SERPINA6 SERPINB3 SERPINB4 SERPINF2 SETD1A SETDB1 SEZ6 SEZ6L2 SGK1 SH2B1 SHANK1 SHANK2 SHC1 SHH SIGMAR1 SIM1 SIRT1 SIRT2 SIRT3 SIRT4 SIRT5 SIRT6 SIRT7 SIX3 SLC12A2 SLC12A5 SLC12A6 SLC17A6 SLC17A7 SLC17A8 SLC18A1 SLC18A2 SLC18A3 SLC1A1 SLC1A2 SLC1A3 SLC1A4 SLC1A6 SLC1A7 SLC25A1 SLC25A12 SLC29A4 SLC2A1 SLC2A4 SLC30A3 SLC32A1 SLC35A2 SLC39A12 SLC39A13 SLC39A8 SLC5A7 SLC6A1 SLC6A11 SLC6A12 SLC6A13 SLC6A2 SLC6A3 SLC6A4 SLC6A5 SLC6A9 SLC7A11 SLC9A9 SLIT1 SLIT3 SLITRK1 SLITRK2 SLITRK3 SLITRK5 SMARCA2 SMARCA4 SMARCC2 SMG6 SNAP25 SNAP29 SNAP91 SNAPIN SNCA SNRNP70 SNRPN SNTG2 SNX19 SOD1 SOD2 SORCS1 SORCS2 SORCS3 SORL1 SORT1 SOX1 SOX10 SOX2 SOX5 SOX6 SOX9 SP4 SP8 SPARCL1 SPEN SPESP1 SPTAN1 SPTBN4 SRC SRCIN1 SREBF1 SRGAP2 SRGAP3 SRPX2 SRR SRSF1 SST ST8SIA2 ST8SIA4 STAT3 STK39 STMN1 STMN2 STON2 STUB1 STX1A STX1B STXBP1 SUCLG2 SULT4A1 SV2A SV2B SYN1 SYN2 SYN3 SYNE1 SYNGAP1 SYNGR1 SYNJ1 SYNPR SYP SYT1 SYT11 SYT12 SYT13 SYT2 SYT3 SYT4 SYT5 SYT6 SYT7 TAAR1 TAAR2 TAAR5 TAAR6 TAC1 TAC3 TACR1 TACR3 TAMALIN TAOK2 TARDBP TBL1X TBP TBR1 TBX1 TCF20 TCF4 TCF7L2 TDO2 TENM4 TET1 TFAP2A TFRC TH THY1 TIAM1 TJP1 TLR2 TLR3 TLR4 TMBIM4 TMEM108 TMEM119 TMEM132D TMTC1 TNF TNFRSF1A TNFRSF1B TNIK TNXB TOMM40 TOP3B TOR1A TP53 TPH1 TPH2 TPM3 TPT1 TRABD2B TRAK1 TRANK1 TREM2 TRH TRIM26 TRIM32 TRIM8 TRIOBP TRPA1 TRPM1 TRPV1 TSC1 TSC2 TSN TSNARE1 TSNAX TSPAN18 TSPO TTC12 TTR TUBA1A TUBB2A TUBB4A TUBGCP5 TXN TYROBP TYW5 UBC UBE2K UBE3A UCHL1 UFD1 UGT1A4 UHMK1 ULK4 UNC13A UNC13B UPF2 UPF3A UPF3B UQCRFS1 USF1 VAMP1 VAMP2 VAPA VCAM1 VCAN VCP VDR VEGFA VGF VIM VIP VIPR1 VIPR2 VLDLR VRK2 VSNL1 WASF1 WASL WBP1L WNK3 WNT1 WNT3 WNT3A WNT5A WNT7A WNT7B WWC1 XPO5 YPEL3 YWHAE YWHAG YWHAH YWHAQ YWHAZ YY1 ZDHHC15 ZDHHC17 ZDHHC2 ZDHHC21 ZDHHC3 ZDHHC5 ZDHHC7 ZDHHC8 ZDHHC9 ZFTRAF1 ZIC1 ZKSCAN4 ZNF365 ZNF385D ZNF436 ZNF44 ZNF501 ZNF536 ZNF569 ZNF629 ZNF74 ZNF804A ZSCAN31
Column: 42003_2024_7404_MOESM4_ESM.xls-S2_SCZ_standard_genes-Risk_genes_from_DISEASES

Genes (1023): AADAT AANAT ABAT ABCA13 ABCA7 ABCB1 ABCB6 ACACA ACAN ACKR3 ACSM3 ACTB ACTC1 ACTN4 ADA ADAM10 ADCYAP1R1 ADGRL3 ADNP ADORA2A ADRA1A ADRA2B ADRA2C ADRB2 AFF2 AFP AGFG1 AGRP AHI1 AHR AHSA1 AIF1 AIFM1 AIM2 AIMP2 AKT1 ALDH1A1 ALDH1A3 AMT AMY1A AMY1B AMY1C ANGPT1 ANK2 ANK3 ANKRD11 APBA2 APC APCS APOC1 APOD APOE APP AR ARFGEF1 ARHGAP24 ARHGAP32 ARHGEF10 ARHGEF15 ARHGEF3 ARHGEF5 ARHGEF7 ARHGEF9 ARID1B ARID2 ARID4B ARLN ARNT2 ARSA ARSD ARTN ARX ASCC1 ASH1L ASMT ASNS ASTN2 ASXL3 ATG7 ATP10A ATP13A2 ATP13A4 ATP2B2 ATP8A1 AUTS2 AVP AVPR1A B3GLCT BACE1 BAG1 BAIAP2 BCKDK BCL2 BDNF BMAL1 BMAL2 BMP1 BMP4 BMS1 BRCA1 BRINP1 BRS3 BST1 BUB1 CA2 CACNA1A CACNA1B CACNA1C CACNA1D CACNA1G CACNA1H CACNB2 CAD CADM1 CADPS CADPS2 CALB2 CAMK2A CAMK4 CAPG CAPRIN1 CAPS2 CARS1 CARS2 CASK CASP1 CASP7 CAT CBLL2 CBLN2 CC2D1A CCL11 CCL17 CCL2 CCL7 CD226 CD38 CD40 CD5L CD69 CD79A CDCA5 CDH10 CDH11 CDH13 CDH2 CDH8 CDH9 CDKL5 CDX2 CELF4 CEP41 CER1 CFP CHAT CHD2 CHD4 CHD5 CHD7 CHD8 CHDH CHM CHRNA3 CHRNA4 CHRNA7 CHRNB2 CIC CIRBP CLDN12 CLDN5 CLEC7A CLIP1 CLN8 CLOCK CMIP CNTF CNTN2 CNTN4 CNTN5 CNTN6 CNTNAP2 CNTNAP3 CNTNAP4 CNTNAP5 COBLL1 COL4A1 COL9A3 COMMD1 COMP COMT COX5A COX8A CPB2 CPEB4 CPOX CREB1 CREBBP CRH CRISP2 CRK CRP CS CSF2 CTNNB1 CTNND2 CTSC CTTNBP2 CUL3 CUX1 CUX2 CX3CR1 CXCL12 CXCL8 CXCR6 CYBB CYFIP1 CYP11A1 CYP11B1 CYP11B2 CYP19A1 CYP1A2 CYP1B1 CYP27A1 CYP2C19 CYP2D6 CYP2E1 CYP2R1 DAB1 DAO DAOA DBI DCD DDHD1 DDIT3 DDT DDX53 DEAF1 DECR1 DEPDC5 DGCR2 DGCR6 DHCR24 DHCR7 DHRS9 DIABLO DIO2 DIO3 DIP2A DIPK2A DIPK2B DISC1 DLG4 DLGAP1 DLGAP4 DLX1 DLX2 DLX5 DLX6 DMD DMXL2 DNASE1 DNMT1 DNMT3A DNMT3B DNMT3L DOCK4 DPP10 DPP4 DPP6 DPYD DPYSL3 DRD1 DRD2 DRD3 DRD4 DRD5 DST DTNA DYRK1A EBPL EDNRA EEF1A2 EFCAB5 EGF EGFR EHMT1 EIF4E EIF4EBP2 ELAVL2 ELK3 ELMOD1 ELMOD3 ELOVL2 ELP4 EN2 ENO2 EPHA5 EPHB2 EPHX2 EPS8 ERBB4 ERC1 ERCC2 ERMN ERVMER34-1 ESCO2 ESR1 ESR2 EXT1 EYA1 EZH2 F2R FA2H FAAH FABP1 FABP3 FABP5 FABP7 FADS1 FADS2 FAM107A FAM120C FAN1 FAP FBLIM1 FBXO31 FEV FEZF2 FGA FGF2 FGFR2 FH FKBP5 FMR1 FNDC3A FOLR1 FOLR2 FOSL1 FOXC1 FOXE3 FOXF1 FOXG1 FOXN1 FOXP1 FOXP2 FOXP3 FUZ FYN GABPA GABRA4 GABRA5 GABRB3 GABRG1 GABRQ GAD1 GAD2 GALNT17 GAN GATA4 GDI1 GDNF GEM GFAP GGCT GLO1 GLRA2 GLUL GNB1L GPHN GPR155 GPR37 GPR42 GPR50 GPRASP2 GRAP2 GREM1 GRIA1 GRIA2 GRIK2 GRIK4 GRIN1 GRIN2A GRIN2B GRM1 GRM2 GRM5 GRM7 GRM8 GRP GRPR GSK3B GSR GSTA1 GSTK1 GSTM1 GSTM5 GSTP1 GSTT1 GTF2I GZMB H1-4 HAGH HAVCR1 HAVCR2 HDAC4 HEPACAM HERC1 HERC2 HES1 HEY1 HFE HGF HLA-A HLA-B HLA-C HLA-DPA1 HLA-DPB1 HLA-DRB1 HLA-G HMGB1 HMGN1 HNF1B HNRNPU HOXA1 HOXB1 HOXB8 HOXD11 HP HPGDS HRAS HRH4 HSPA1A HSPA1B HSPA4 HTR1A HTR1B HTR2A HTR2C HTR3C HTR7 ICA1 IDS IFNA1 IFNA13 IFNG IGF1 IGF2 IGFBP5 IL10 IL13 IL15 IL16 IL17A IL17RA IL18 IL1A IL1B IL1RAP IL1RAPL1 IL1RAPL2 IL1RN IL2 IL23A IL23R IL37 IL4 IL5 IL6 IL7 IL9 IMMP2L INS INSR INTU IQCB1 IQGAP3 IQSEC2 IRF1 IRS1 IRS2 ITGB3 ITPR1 ITPR3 JAK2 JAKMIP1 JARID2 JMJD1C KANK1 KATNAL2 KCNJ10 KCNJ2 KCNMA1 KCNQ2 KCTD13 KDM4C KDM5A KDM5B KDM5C KIAA0319 KIF1A KIF21B KIR2DS1 KIR3DL1 KIRREL3 KLF12 KLF16 KLRC2 KMT2C KMT5B KNG1 KRT7 L1CAM LAMB1 LAMC3 LAT LBX1 LDHB LEP LGALS7 LGALS7B LIG4 LIN7B LMNA LNPEP LOC102723407 LOC102724971 LOC107987479 LPAR2 LRFN2 LRFN5 LRP1 LRP2 LRP2BP LRRC4 LRRN3 LRRTM3 LTA LYZ MACROD2 MAGEL2 MAOA MAOB MAP1LC3B MAP2K1 MAPK1 MAPK14 MAPK3 MAPK7 MAPK8IP2 MAPT MARK1 MARK2 MBD5 MBNL1 MBOAT7 MCPH1 MDK MECP2 MEF2A MEF2C MEFV MET METTL21C MIA MIB1 MIF MIP MKI67 MKNK1 MLF1 MME MMP3 MMP9 MNT MOCOS MOG MPDZ MRC1 MRTFB MSANTD2 MSC MSN MSX1 MSX2 MT-CO2 MTHFR MTNR1A MTNR1B MTOR MTRR MUL1 MUSK MYH10 MYH6 MYO16 MYT1L NAA15 NANOS1 NBEA NBEAL1 NCAM1 NCAM2 NCOA6 NCOR1 NCS1 NDUFS1 NDUFV1 NEGR1 NEMF NEO1 NEXMIF NF1 NFE2L2 NFIB NFKB1 NGF NGFR NKX2-5 NLGN1 NLGN2 NLGN3 NLGN4X NOC2L NOS1 NOS1AP NOS2 NOTCH1 NPPA NPY NR1D1 NR1I2 NR3C1 NR3C2 NR4A1 NR4A2 NRCAM NRG1 NRIP1 NRP2 NRXN1 NRXN2 NRXN3 NSD1 NSUN2 NTM NTRK1 NTS NTSR1 NUAK1 NUFIP2 NXPH1 ODAD4 OGG1 OLIG2 OPN1LW OPN1MW OPN1MW2 OPN1MW3 OPN1SW OPRK1 OPRM1 OSR1 OTX1 OXT OXTR P2RX7 P2RY12 PAFAH1B1 PAG1 PAH PAK2 PAM PARK7 PAX3 PAX6 PCBP4 PCDH10 PCDH15 PCDH19 PCDH9 PCYT1A PDE10A PDZK1 PEG10 PER1 PERCC1 PEX7 PF4 PHB1 PHB2 PHF21A PHLDA2 PIEZO1 PIK3CA PIK3CB PIK3CD PIK3CG PITX2 PITX3 PKD2 PLA1A PLA2G12A PLA2G4C PLAC8 PLAUR PLCB1 PLG POGZ POLDIP2 POMC POMGNT1 PON1 POR POU3F2 PPARA PPARG PPARGC1A PPL PPP1R1B PPP1R2C PPP2R5D PRDX2 PREX1 PRICKLE1 PRICKLE2 PRKAG2 PRKCB PRKN PRL PRLR PRODH PRPF8 PRRT2 PRRX2 PRSS55 PSD PSD4 PSEN2 PSMD12 PTCHD1 PTCHD3 PTEN PTGES PTGES3 PTGS1 PTGS2 PTPN4 PTPRA PTPRG PTPRT PVALB RAB11FIP5 RAB2A RAB39B RABEP2 RAC1 RAI1 RANBP1 RANGAP1 RAPGEF4 RARB RBFA RBFOX1 RBFOX3 RBM45 RELN RERE REST RETN RFC1 RHCE RHD RIMS1 RIT2 RMDN1 RMDN2 RMDN3 RNF135 RNF19A ROGDI RORA ROS1 RPL10 RPP25 RPS6 RPS6KA6 RTN3 RTN4R RYR2 S100A1 S100B SAA1 SAA2 SAFB SAT1 SATB2 SBF1 SBNO1 SBNO2 SCD SCLY SCN1A SCN2A SCN3A SCN8A SCN9A SCT SDC4 SEMA3B SEMA3F SEMA5A SEMA6A SENP7 SEPTIN5 SERINC2 SERPINA5 SET SETD1A SETD2 SETD5 SETDB1 SEZ6L SEZ6L2 SFSWAP SH2D1A SH2D6 SHANK1 SHANK2 SHANK3 SHBG SIL1 SIN3A SIRT1 SKIL SLC12A2 SLC12A3 SLC12A5 SLC16A2 SLC16A7 SLC18A1 SLC19A1 SLC1A1 SLC1A2 SLC25A12 SLC26A1 SLC27A4 SLC2A1 SLC2A3 SLC32A1 SLC33A1 SLC35A3 SLC38A1 SLC3A2 SLC52A2 SLC6A1 SLC6A2 SLC6A3 SLC6A4 SLC6A8 SLC7A3 SLC7A5 SLC7A8 SLC9A9 SLCO6A1 SLF1 SLF2 SLU7 SMARCA2 SMARCA4 SMARCB1 SMS SNAP25 SNCB SNCG SND1 SNRNP70 SNRPN SNTG2 SOAT1 SOD1 SOD2 SOD3 SORT1 SOX3 SOX5 SOX9 SPAST SPINT1 SPN SPZ1 SRF SRRM4 SRY SSTR4 ST14 ST8SIA2 STAM STAT5A STAT5B STS STX16 STX18 STX1A SUB1 SUPT16H SYBU SYN1 SYN2 SYN3 SYNE1 SYNGAP1 SYNM SYTL4 SYVN1 TAAR6 TAC1 TAFA3 TAL1 TAOK1 TAOK2 TBC1D9 TBL1X TBL1XR1 TBR1 TBX1 TBXAS1 TCF20 TCF4 TCN2 TERF1 TERT TESC TET1 TET3 TFB2M TGFB1 TGFB2 TGM2 TGM6 THBS1 THRB TIMELESS TIMP4 TLK1 TLK2 TLL1 TLR4 TM7SF2 TMEM185A TMEM187 TMLHE TNF TNFRSF1A TNPO3 TNRC6B TOP1 TOP2B TOR3A TPH1 TPH2 TPI1 TRAPPC8 TRERF1 TRH TRHR TRIM32 TRIO TRIP12 TRPC5 TRPC6 TRPM2 TSC1 TSC2 TSHZ3 TSNAX TSPAN12 TSPO TUG1 TWIST1 UBA6 UBE2K UBE3A UBE4A UBXN11 UCP3 UGT1A1 UNC80 UPF3B UPP2 UROD USH2A USP7 VCP VDR VEGFA VIP VPS13B VPS18 VRK3 WASF1 WDFY3 WDR45 WDR62 WDR90 WDTC1 WNT1 WNT2 WT1 WWOX XPO1 XRCC4 XRCC6 XRN2 YWHAE ZBTB18 ZBTB20 ZIC2 ZNF292 ZNF335 ZNF407 ZNF462 ZNF713 ZNF804A
Column: 42003_2024_7404_MOESM4_ESM.xls-S3_ASD_standard_genes-Risk_genes_from_DisGeNet

Genes (203): AANAT ABCA13 ABCB10 ADAM10 ADAM22 ADAR ADARB2 ADGRB3 ADGRL3 AGO1 AMY1A AMY1B AMY1C ARHGAP44 ASPM ATOH1 ATP1A2 BAIAP2 BCHE BMAL1 BRSK2 BST1 CACNA1I CACNA2D4 CACNB1 CACNB2 CADM2 CAMK2G CAPRIN1 CASKIN1 CBLN2 CC2D1A CDH18 CELSR3 CHD1 CHD6 CLDN5 CLSTN3 CLU CNIH2 CNTN5 CPZ CRY1 CX3CL1 CYP2C19 DAG1 DDX3X DMD DOCK8 DSCAML1 DYNC1H1 EEF1A2 EFNA5 EFNB1 EN1 ERC1 FAAH FOSB FOXP4 FUS GATAD2B GBX2 GIGYF1 GIT1 GLI3 GLRA1 GPC6 GPM6A GPR55 GPR88 H2AZ1 HBS1L HDAC8 HGFAC HNMT HNRNPK INO80E ISL1 ITGAM ITIH3 ITSN1 KANK1 KCNK9 KCNQ5 KIF1A KIRREL2 LHX2 LHX8 LIN28A LMX1A LRFN2 LRFN4 LRRC4 LRRC7 LSAMP LSS MDGA1 MDGA2 MED13 MTNR1A MYD88 MYO1D MYT1L NAA10 NAA15 NANOG NEGR1 NEUROD2 NEUROD6 NFE2L2 NFIX NGEF NIPBL NLRP3 NOG NOVA1 NPAP1 NPAS3 NPRL2 NPTX2 NR2F1 NR2F2 NTM NTSR1 NXN OPCML OR2L13 P2RX7 PCDH15 PCDH7 PDE10A PENK PER2 PER3 PGC PI4KA PMCH POMGNT1 POU5F1 PPARGC1A PPIG PPP2R5D PPP3CC PTF1A PTPRF PTPRG PTPRS RAB11A RAD21 RFX1 RIT2 RORB RPL10 RPL10A RTN4 SALL1 SDK1 SETD2 SIN3A SLC1A7 SLC25A22 SLC26A3 SLC6A11 SLC6A13 SLC6A5 SLC7A5 SLITRK2 SMARCE1 SMC1A SMC3 SNAP29 SORCS3 SOX1 SOX5 SPARCL1 SPAST SPTBN4 SRGAP2C STMN2 STUB1 SYNPR TAF1 TAF1L TARDBP TCF20 TENM2 TIAM1 TMEM119 TRANK1 TRH TRIM32 TRIP12 TRPV1 TSHZ3 TSNARE1 TSPAN7 TUBB2B USP9X VPS35 WWOX YWHAQ ZNF536 ZNF778
Column: 42003_2024_7404_MOESM4_ESM.xls-S3_ASD_standard_genes-Risk_genes_from_DISEASES

Genes (20): CHRM1 CHRNB4 CNR1 DRD1 DRD2 GABRA1 GRM5 HRH3 HTR1A HTR1B HTR2A HTR4 HTR6 KIF17 OPRM1 SLC6A2 SLC6A3 SLC6A4 SV2A VAT1L
Column: 42003_2024_7404_MOESM4_ESM.xls-S12_GPT_pathway_scores-PETs; 42003_2024_7404_MOESM4_ESM.xls-S12_GPT_pathway_scores-Average_pathway_scores_across_PETs

Genes (15): CHRM1 CNR1 DRD1 DRD2 GABRA1 GRM5 HRH3 HTR1A HTR1B HTR2A OPRM1 SLC6A2 SLC6A3 SLC6A4 SV2A
Column: 42003_2024_7404_MOESM4_ESM.xls-S12_GPT_pathway_scores-Unnamed_24

Paper: PMC11668864
